Paper: PMC6785223
Gene lists read by software from the paper's tables and supplementary files (Rummagene). Names were converted to human gene symbols, whatever the organism studied; row order is not kept.

Column: ehp3398.nxml--Nearest_gene_s
Caption: (raw p-value and pFDR>0.05), although the directions of associations were similar for several sites (**Table 6**)  Look-up results for 26 CpGs identified as differentially methylated by maternal tobacco smoke exposure by Joubert et al. (2012) in MACHS and the SMKE studyWGBSPercent meth. diff.GFI1AHRRHLA-DPB2MYO1GENSG00000225718CNTNAP2EXT1TTC7BCYP1A1RUNX1
Genes (12): CDH9, CTDSP2, DLG4, FAM153A, FGFR2, GLIPR2, IGSF21, KCNJ6, PIPOX, QTMAN, RGS12, TACC1

Column: ehp3398.nxml--Nearest_gene
Genes (9): ACKR3, APBA1, APOBEC1, CAMTA1, PTPRJ, SLC1A5, SSBP3, TMEM176A, WRNIP1

Column: ehp3398.nxml--Gene
Genes (8): AHRR, CNTNAP2, CYP1A1, EXT1, GFI1, MYO1G, RUNX1, TTC7B
